Source: Rummagene, which extracts columns of genes from supplementary tables. Genes are given as human symbols even where the study used another organism, and not in the table's order.

Genes (11): CA9, FGF1, HK1, VEGFA, LGALS3, HSPA5, ADA, HK2, IL6, GLB1, FGF2
Column: fnut-10-1136590.nxml--Target
Caption: 11 nodes in the network. The ranking according to the degree is shown in **Table 2**  Information on key targets of seabuckthorn polysaccharides for prevention and treatment of cervical cancer PPI networkIL6VEGFAFGF2HK2CA9FGF1LGALS3HSPA5GLB1HK1ADA

Paper: PMC9946969
